Gene lists read by software from the paper's tables and supplementary files (Rummagene). Names were converted to human gene symbols, whatever the organism studied; row order is not kept.

Genes (49): STT3A, DOLPP1, MAN1A1, ALG8, MGAT5B, MGAT4A, ALG10, DPM3, FUT8, ALG3, ALG2, MAN1C1, MGAT2, RPN2, GALNT13, DPM2, DPM1, MGAT5, MGAT4B, ALG14, B4GALT3, ALG1, ALG13, ST6GAL1, MAN1B1, ALG5, ALG12, MAN2A2, GANAB, DAD1, GALNT5, DDOST, B4GALT2, ALG6, RPN1, B4GALT1, MGAT1, STT3B, ALG9, MAN2A1, MOGS, TUSC3, GALNT6, DPAGT1, MGAT3, ALG11, ALG10B, MAN1A2, RFT1
Column: crc-25-0270_supplementary_data_suppst1-st7_sf1-sf16.pdf-2-Gene_Symbol

Genes (27): B3GALT4, ST3GAL1, FUT9, ST3GAL2, B3GALT5, B4GALNT1, B4GAT1, FUT2, SLC33A1, B3GALNT1, FUT1, ST3GAL5, ST8SIA5, ST6GALNAC6, ST3GAL6, HEXB, ST6GALNAC4, GBGT1, ST6GALNAC5, B3GNT3, ST8SIA1, HEXA, A4GALT, GLA, B3GNT2, NAGA, GLB1
Column: crc-25-0270_supplementary_data_suppst1-st7_sf1-sf16.pdf-3-ST6GALNAC3

Genes (45): HS3ST3A1, B4GALT3, CHST12, EXTL1, B3GALT2, B3GAT2, B3GAT3, HS3ST5, CSGALNACT2, HS6ST2, CHPF, EXTL2, NDST2, CSGALNACT1, NDST3, DSE, B3GALT1, GLCE, HS3ST3B1, UST, XYLT2, CHST7, HS6ST3, HS2ST1, CHST13, HS3ST1, B3GAT1, CHSY3, NDST4, CHPF2, EXT1, CHST3, XYLT1, HS3ST2, CHST11, B4GALT2, CHST15, CHST14, NDST1, HS6ST1, B4GALT7, CHSY1, EXT2, EXTL3, B3GALT6
Column: crc-25-0270_supplementary_data_suppst1-st7_sf1-sf16.pdf-4-B4GALT4

Genes (5): B4GALT2, B4GALT4, ST3GAL3, CHST1, B4GALT3
Column: crc-25-0270_supplementary_data_suppst1-st7_sf1-sf16.pdf-6-ST3GAL2

Genes (27): AGA, GALNT7, A4GALT, ALG12, ALG13, ALG6, ALG2, ABO, GALNT6, B3GALT4, HPSE, ALG8, ALG14, ALG3, B3GALT5, B3GALNT2, B3GALT2, GALNT1, ALG1, ALG10B, ALG10, B3GALT1, B3GALNT1, ARSB, ALG11, ALG9, ALG5
Column: crc-25-0270_supplementary_data_suppst1-st7_sf1-sf16.pdf-7-ST6GAL1

Genes (10): B4GALT1, B3GNT5, B3GAT3, B3GAT2, B4GALNT1, B3GNT6, B3GNT2, B3GNT7, B3GNT4, B3GNT3
Column: crc-25-0270_supplementary_data_suppst1-st7_sf1-sf16.pdf-8-B3GAT1

Genes (10): B4GALT7, CHST1, CHST11, C1GALT1C1, B4GALT4, B4GAT1, B4GALT5, C1GALT1, CHPF, CHPF2
Column: crc-25-0270_supplementary_data_suppst1-st7_sf1-sf16.pdf-9-B4GALT3

Genes (6): CHST7, CHST2, CHSY1, CHST4, CHST3, CHST6
Column: crc-25-0270_supplementary_data_suppst1-st7_sf1-sf16.pdf-10-CHST15

Paper: PMC12412012
